Source: Rummagene, which extracts columns of genes from supplementary tables. Genes are given as human symbols even where the study used another organism, and not in the table's order.

Genes (138): ABAT, ABHD12, ADAMTS10, AK9, ANAPC5, ANKS1B, APCDD1, ARL17A, ASTN2, ATF1, ATP13A5, ATP8B2, BACH1, BBS9, BCAT2, C14orf132, CACNB4, CBL, CCDC138, CCDC3, CCDC30, CDH4, CDKL1, CLEC2D, CRADD, CRTC1, CYFIP1, DENND11, DKK2, DLGAP4, DNAI4, EFHC1, EFHC2, ENKUR, ERMP1, EYA2, FAAH2, FOXG1, GPR135, GPR75-ASB3, HDAC9, HEG1, HIP1, HPCAL1, HSPA12A, IL17D, IMPG2, IQUB, IRAK1BP1, ITGB5, JDP2, KIAA0930, KIF26B, KLC1, KLF15, KLHL24, LHX2, LSS, MAF, METTL25, MFSD11, MIB1, MICAL3, MPDZ, MVB12B, MYH14, NAPEPLD, NASP, NBPF12, NEDD4L, NFATC1, NFIX, NKAIN2, NME5, NME9, NR1D2, NR2F1, OSBP2, OXR1, PCBP3, PDE4DIP, PKNOX1, PLCB4, PLXNA2, PLXNB1, POLN, PPCDC, PPP2R1B, PUS10, PXDNL, RAD18, RAD9A, RALGPS1, RARB, RBAK-RBAKDN, RFTN2, RFX2, RPS6KA2, RYR1, SALL3, SCN8A, SEM1, SH3BGRL, SH3YL1, SLC17A5, SLC27A1, SLC39A11, SLC44A1, SLC9C2, SMIM8, SMOX, SMYD3, SPAG16, SPATS2, SSBP3, STAU2, TAF4, TAFA5, TBC1D16, TECPR2, TMEM63A, TNS3, TOM1L2, TPTEP2-CSNK1E, TRAPPC9, TUBA1C, UBTD1, VOPP1, WWOX, ZC4H2, ZFHX2, ZFYVE21, ZNF318, ZNF365, ZNF577, ZNF706, ZNF804B, ZNF846
Column: 41586_2025_9534_MOESM3_ESM.xlsx-Supplementary_Table_19-Unnamed_44

Genes (276): ABL1, ABL2, ACADVL, ACIN1, ADARB1, AGO4, AGPAT3, AKAP8L, AKAP9, ALDH2, ANKRD11, ANP32A, ANXA6, AP2A2, APBA1, ARID1A, ARIH2, ASH1L, ATP11C, ATP2B2, ATRN, BAZ2A, BCL2L1, BCL7C, BDP1, BMERB1, BOD1L1, BPTF, C1orf159, CA5B, CAPZB, CARS2, CASP8AP2, CCDC92, CCM2, CDC42BPB, CDK5RAP2, CDR2, CEP290, CEP89, CERS4, CFAP70, CFDP1, CFLAR, CHCHD6, CHDH, CHFR, CMYA5, CNTRL, COBL, COMMD1, CREBBP, CSNK1D, CUL4A, CUX1, CWF19L2, CYTH1, DAZAP1, DCAKD, DCBLD2, DCTN5, DENND2A, DGCR2, DGLUCY, DHRSX, DNAAF9, DNM2, DSTYK, DYNC1H1, DYNC1LI1, DYNC1LI2, ECHDC2, EIF5B, EIPR1, ENSA, EP400, EPS15L1, ERCC6L2, ERGIC1, EVC, EVL, EZH1, FAM193A, FAM193B, FAM228B, FARP2, FBH1, FBXO25, FBXO28, FBXO33, FOXK2, GAK, GATAD2B, GGA2, GIT2, GLYR1, GNB1, GNG12, GOLGB1, GOLM2, GON4L, GPR137B, HAGH, HDAC4, HECTD4, HERC1, HERC2, HNRNPUL1, HTT, IGF2R, INPP5A, INSR, INTS3, IQCB1, IQSEC2, IVD, IWS1, KATNIP, KCNN3, KDM2A, KDM4B, KIAA0753, KIAA1671, KIF13B, KIF1A, KMT2A, KYAT1, LARGE1, LARP1, LARS1, LATS2, LMF1, LMNA, LYRM4, MAP3K1, MAPK8IP3, MAPRE3, MARK2, MARK4, MAVS, MBTD1, MDN1, MKNK1, MLLT6, MMP28, MORC3, MROH1, MSH2, MTCL2, MYO16, NAA16, NBPF14, NCOA6, NDUFAF6, NELFA, NF2, NFATC3, NFIC, NMT1, NMT2, NQO2, NR2C1, NSD2, NTNG2, PAAF1, PACSIN2, PALM, PANK2, PAPLN, PAX6, PC, PCF11, PCSK7, PER2, PHACTR4, PHF20, PHKA2, PI4KA, PKNOX2, PLD3, POLR2J3, PPP1R13B, PPP2R2D, PPP6R2, PRKRIP1, PRPF3, PRPF40B, PRR14L, PRRC2C, PTPRS, PXK, R3HDM2, RAD52, RALY, RBM41, RBM5, RBM6, RESF1, RHPN2, RILPL1, RNF130, RNF216, RPTOR, RUFY1, RUSC2, SAFB, SAFB2, SBNO1, SCAPER, SCARB1, SEC63, SEMA4D, SFSWAP, SHLD1, SIL1, SIPA1L3, SLC9D1, SMARCA4, SMARCC2, SMG1, SNX29, SNX32, SPEN, SPIDR, SPPL2B, SPTAN1, SRRM1, STK35, STXBP1, SUFU, SYNRG, SYT17, TANGO6, TBC1D14, TBCD, TCF25, TMED3, TNRC18, TP53BP1, TPR, TRAPPC12, TRIP4, TSLIG1, TTC7A, UACA, UBE2O, UBE4B, UBR4, UNK, UPF2, USP4, USP49, WDR20, WWP2, YPEL2, YY1, ZBTB35, ZBTB4, ZCCHC14, ZCCHC8, ZER1, ZFC3H1, ZFP14, ZHX2, ZMYM5, ZNF133, ZNF251, ZNF346, ZNF362, ZNF37A, ZNF586, ZNF710, ZNF780B, ZNF83, ZNF91, ZZEF1
Column: 41586_2025_9534_MOESM3_ESM.xlsx-Supplementary_Table_19-Unnamed_45

Genes (306): AAMDC, AASDH, ABHD17C, ACADM, ACER3, ACVR1C, AFG3L2, AGAP1, AGBL3, AGK, ALS2, ANAPC16, ANAPC4, ANKFY1, ANKRD10, ANKRD29, ANKRD7, ANKS1A, APOOL, ARHGAP31, ARL3, ARMC8, ARMH4, ASXL2, ATF7IP, ATM, BLCAP, BTBD3, BTBD7, C2CD3, CA3, CALM1, CAMSAP1, CAPRIN2, CASD1, CAT, CCDC66, CCSER2, CDC16, CDK5RAP1, CDK8, CEP162, CEP164, CHMP4B, CHPT1, CLHC1, CLK1, CLK4, CLOCK, CNOT1, CNTLN, COMMD10, CPEB1, CREBL2, CREBZF, CSAD, CTBP2, CYTH3, DCAF10, DCUN1D5, DENND1A, DHX29, DHX9, DIDO1, DNAI7, DNAJB6, DNAJC15, DNAJC24, DNAJC9, DNASE1, DNHD1, DOCK3, DOCK7, DOK5, DYNLL1, DYRK1A, EIF2AK2, EIF2S3, EIF5, ELP1, EMSY, EPC1, EPC2, EPN2, ERCC8, ERICH1, ERO1B, EWSR1, EXOG, FAN1, FARS2, FASTKD1, FBXO9, FEM1C, FER, FRMD5, FUS, FZD3, GCFC2, GKAP1, GNA13, GNPDA2, GPATCH2L, GPRC5B, HACE1, HFM1, HNRNPA2B1, HNRNPA3, HNRNPH1, HNRNPH3, HNRNPR, HOMER2, HP1BP3, HYCC1, IFT172, IFT81, IKBKB, INO80D, INTU, IPO8, IQGAP1, KANSL1L, KAT2B, KCTD6, KDM3A, KIF2A, KIZ, KLHL20, KMT5B, KSR1, LARP7, LEPROT, LHFPL2, LIFR, LMTK2, LPGAT1, LRP2BP, LRP4, LRP6, LYPLAL1, MALT1, MAP6, MAP9, MAPDA, MBTPS1, MCF2L, MFF, MIA3, MIOS, MITF, MMP24OS, MPRIP, MRPS25, MRPS31, MRPS5, MRPS9, MRRF, MSL1, MSL2, MSRB3, MTERF4, MTFR1, MYOM1, N4BP2L2, NAP1L4, NAPG, NBEA, NCOA5, NCS1, NFXL1, NMNAT3, NPAS2, NPC1, NPL, NPRL3, NR2C2, NRDC, ODR4, OGT, PAPOLA, PCMTD2, PCNX4, PDE6D, PDLIM3, PDSS2, PEX1, PHYKPL, PIP4P2, PITPNB, PLEKHA7, PLEKHO1, PMPCB, PNPT1, POC1B, PPP1R21, PPP2CB, PPP2R3C, PPP4R2, PRELID2, PRH1, PRKD1, PRKD3, PTPRE, PWWP2A, RABEP1, RAD23B, RAF1, RAMP1, RB1, RBM39, RBMX, RCAN1, RCN2, RHOQ, RMDN2, RNF145, RNF169, ROCK1, RSBN1L, RSRC2, SAMD12, SAMD5, SHPRH, SIRAL1, SLAIN2, SLC25A17, SLC25A27, SLC25A40, SLC25A53, SLC39A9, SMC6, SMG7, SMIM14, SOCS5, SOS2, SPART, SPOPL, SPTBN1, SREK1, SRFBP1, SRI, SRSF3, SSH1, STAG1, STIM2, STRBP, SUN1, SWT1, TAF1B, TANC2, TBC1D8, TCF20, TCF7L1, TCTN1, TERF1, TMEM245, TMOD3, TRA2A, TRA2B, TRAK1, TRRAP, TSGA10, TTC13, TTC28, TULP4, TUT4, U2SURP, UBE2G2, UCHL3, UGGT2, UPF3A, UQCC5, UQCRC2, USF3, UXS1, VDAC3, VPS13C, VPS26C, VPS36, VPS4B, WDFY1, WDR27, WSB1, XPR1, XRRA1, YAE1, ZC3H14, ZC3H8, ZFAT, ZFX, ZFY, ZFYVE16, ZMYND11, ZNF106, ZNF207, ZNF24, ZNF326, ZNF33A, ZNF429, ZNF568, ZNF592, ZNF81, ZNF862, ZNF875, ZRANB2, ZSWIM5
Column: 41586_2025_9534_MOESM3_ESM.xlsx-Supplementary_Table_19-Unnamed_46

Genes (62): ABLIM3, ACSL3, ACVR2A, ARHGAP5, ATP10B, BMAL1, CCNI, CHD9, COL23A1, CTDSPL, CYRIA, DPYSL5, EFNB2, EGFR, EXTL3, FAM219A, FHOD3, FOXN2, FREM2, GLI3, GRAMD1B, HRH1, IDH1, LANCL2, LIMD1, LRRN3, MB21D2, MCC, MERTK, NBPF19, NCK2, NHSL1, NR6A1, PARVA, PCDH19, PCYT1B, PGBD5, PHLPP1, PLCG1, PLPP1, POFUT3, PPP2R5A, PREP, PSMA1, RGS7, RMND5A, RUBCNL, SERP1, SERPINI1, SESN3, SHROOM2, SLC39A12, SNRK, SPRED2, STK17A, TBC1D12, TMEM170B, WASF3, WDR17, WDR47, WIPF2, ZSWIM6
Column: 41586_2025_9534_MOESM3_ESM.xlsx-Supplementary_Table_19-Unnamed_47

Genes (87): ADIPOR2, ALDH6A1, ARL15, ATOSA, ATPAF1, BCAR3, BEND7, C2CD2, CAB39L, CCND3, CDH20, CDKL5, CDS1, CFAP69, CNTN1, CRACD, CSTPP1, CYBRD1, EFCAB14, EIF2AK4, EML1, EVC2, FGD4, FSD1L, FUT8, GCLC, GPR176, GRAMD2B, HSD17B11, IFT122, IP6K1, KIAA0319, KLHL13, LCA5, LRRC1, LRRC37B, LYPD6, MAL, MARCHF8, MEGF9, MICU1, MTMR12, MXI1, NCAM2, NEK11, NOTCH2, NUCB2, PAK2, PAN3, PARD3, PCMTD1, PIK3CA, PPP1R42, PRIM2, QSER1, RAPGEF2, RASAL2, RBL2, RHOT1, RIPOR2, ROBO3, RPGR, RTN3, RUFY2, SCRN1, SERPINB9, SIMC1, SLC25A43, SLC38A9, SLC44A2, SMS, SORT1, STAM2, STARD3, TAF3, TBC1D19, TENT4B, TLE4, TMC1, TMEM67, TTC3, TUB, UBXN2A, WDR19, ZBTB41, ZIC2, ZNF334
Column: 41586_2025_9534_MOESM3_ESM.xlsx-Supplementary_Table_19-Unnamed_48

Genes (128): ABI2, ACACA, ACACB, ACTR3B, AMOT, APPL2, ARHGAP32, ARHGEF9, ASTN1, ATP2A2, ATRX, ATXN2, AVEN, B3GLCT, BLTP3A, BMP2K, C9orf85, CDH11, CEP128, CNNM2, COPG2, COPS7B, CPSF7, CTNNBIP1, CTNND2, CYP20A1, DDAH1, DENND5B, EEA1, EIF3E, EML4, ETFA, FAM133B, FAM174B, FAM204A, FAXDC2, FGD6, FMNL2, FNIP2, FOXN3, FRS2, GABRB3, GALNT1, HACD3, HIBCH, HLTF, IPO9, JAKMIP2, KAT6B, KATNAL2, KCNMA1, KIF13A, KIF1B, KLHDC10, LONRF3, LRRC49, LUZP1, MAPK1, MAPK6, MAPK8, MCU, METTL8, METTL9, MICU2, MLEC, MOK, MSI2, MTOR, MYH10, MYO6, NAA35, NALF1, NAV3, NCAM1, NEGR1, NEK1, NFYC, NLGN4Y, NPEPPS, NSUN3, OAT, PBX1, PDE7B, PELI2, PGAP1, PRKACB, PRKAR2A, PTBP2, PTPRA, PTPRG, RAB8B, RIMKLB, RNF180, RNF24, RNF38, ROR1, SAP130, SCAMP1, SCD5, SETBP1, SETD3, SFMBT1, SKA2, SLC25A33, SNX19, SOBP, SPIN1, SPON1, SRGAP3, STRIP2, STT3B, SUCLA2, SUCO, TAMM41, TAOK3, TECR, TET1, TKT, TOGARAM1, TRIM2, UBAP2, USP31, YAF2, ZFHX4, ZHX3, ZNF462, ZNF532, ZYG11B
Column: 41586_2025_9534_MOESM3_ESM.xlsx-Supplementary_Table_19-Unnamed_49

Genes (92): AGPAT5, AIG1, APLP2, ARL8B, ATG5, AUTS2, BORCS5, BTBD9, C11orf65, C1orf21, C6orf89, CD99L2, CDC40, CEP43, CMC1, CNOT4, COA1, CYP7B1, DBT, DENND6A, DNAAF11, DSE, DUSP16, DYNC2LI1, ELOVL6, EPB41L5, EYA3, FBXL7, FBXW11, GABRB1, GAREM1, GLUD1, GOLIM4, GOPC, HACD2, ICA1L, IGSF11, KDM6A, MAOA, MAPK10, MCM9, MINDY3, MRPS27, MTF2, NADK2, NCOA3, NEBL, NR3C2, NRG3, OSBPL9, PCBD2, PDE4D, PDLIM5, PPHLN1, PPM1L, PPP2R3A, PRDM5, PRKAA2, PTPRM, QKI, RABL3, RCL1, RFX3, RMDN1, SEC23A, SELENOF, SIK2, SLC25A13, SLC35D1, SLX4IP, SMURF1, SNX24, SOX6, SPATS2L, SPCS2, SRPK2, STRN3, STX18, SUPT3H, TCF4, TRPS1, TTC8, UBE2R2, USO1, USP3, USP53, WDPCP, ZCCHC7, ZDHHC17, ZEB2, ZNF438, ZNF518A
Column: 41586_2025_9534_MOESM3_ESM.xlsx-Supplementary_Table_19-Unnamed_50

Genes (515): ABCB10, ABHD17B, ABI1, ACBD6, ACSL4, ACTR2, ACTR3, ADAM10, ADAM17, ADD3, ADNP2, AEBP2, AFDN, AGFG1, AGO3, AGPS, AGTPBP1, ANAPC10, ANKAR, ANKH, ANKIB1, AP4E1, APPBP2, APTX, AQR, ARB2A, ARFGEF1, ARFIP1, ARHGAP12, ARHGAP17, ARHGAP21, ARHGEF26, ARHGEF7, ARID2, ASB7, ATAD1, ATAD2B, ATF2, ATG14, ATG2B, ATP11B, ATP5F1A, ATP5F1C, ATP6V1C1, BAZ2B, BCAP29, BICC1, BIRC6, BNC2, BRAF, BTBD1, BTRC, C5, CAB39, CACNA2D1, CACUL1, CAND1, CAPN7, CCDC82, CCNH, CD2AP, CDC27, CDC42BPA, CDC73, CDK13, CDS2, CEBPZOS, CEP192, CEP57L1, CERT1, CHCHD3, CHIC2, CLASP1, CLASP2, CLINT1, CMC2, CNST, COG6, COG7, COP1, COPB1, COX10, CPEB2, CPSF2, CPSF6, CRBN, CREB1, CSDE1, CSNK1A1, CSNK1G3, CSNK2A1, CTNND1, CUL2, CUL3, CWC27, CYB5R4, CYRIB, CYSTM1, DCAF6, DCP1A, DCP1B, DCTN4, DEK, DENND4C, DHX15, DIS3L2, DLG1, DNAJB14, DNAJC13, DNM1L, ECHDC1, ECPAS, EDEM3, EIF4G3, ELP4, EMC2, ENO1, EP300, EPB41L2, ERC1, ETFDH, ETNK1, EXOC1, EXOC5, EXOC6, FAM168A, FAM168B, FBXL5, FBXO11, FBXO38, FBXW7, FBXW8, FIG4, FMR1, FOXO1, FRYL, FUBP1, G2E3, G3BP1, G3BP2, GABPA, GABPB1, GALK2, GALNT11, GDAP2, GINM1, GLB1, GLMN, GLRX3, GLS, GMPS, GPATCH8, GPBP1L1, GPR180, GRB2, GSK3B, GTF2H1, GTF2I, GTPBP10, HBP1, HBS1L, HEATR5B, HECTD1, HELZ, HERC3, HERC4, HERPUD2, HMG20A, HMGB1, HMGXB4, HNRNPK, HNRNPLL, HNRNPU, HOOK3, HS2ST1, HSD17B4, HSDL2, HYCC2, IFT74, ILKAP, IMMT, INO80, INTS4, INTS6, IREB2, ITCH, ITM2B, ITPR2, ITPRID2, ITSN2, JMY, KATNBL1, KCMF1, KDM5B, KIFAP3, KLHL5, KMT2C, KPNA3, KPNA4, KPNA6, KPNB1, KTN1, LANCL1, LCOR, LEMD3, LMBRD1, LMBRD2, LNPEP, LNPK, LPIN2, LRCH3, LRRC40, MACO1, MAN1A2, MANBA, MAP3K4, MAP4K5, MAPKAP1, MARCHF5, MARK1, MBOAT2, MCCC2, MED13, MED14, MED23, MED4, METAP1D, MFN1, MGAT4A, MICU3, MIER1, MLLT10, MON2, MORF4L1, MSH3, MTA3, MTPN, MTX2, MYCBP2, MYEF2, MYO5A, MYSM1, N4BP1, NAA15, NAF1, NAP1L1, NCBP1, NCK1, NCKAP1, NCOA1, NCOA2, NDFIP2, NDUFS1, NEK9, NF1, NFKB1, NGLY1, NHLRC2, NIPBL, NLK, NNT, NR3C1, NSF, NSMCE2, NT5C3A, NUP133, NUP153, NUP160, NUP205, OLA1, OPA1, ORC2, ORC4, OSBPL8, OSTM1, OXNAD1, PARP11, PBRM1, PCBP2, PCNP, PCNX1, PDS5B, PEX14, PEX3, PGGT1B, PHF20L1, PHF3, PHF8, PHTF2, PIAS2, PIBF1, PICALM, PIGF, PIK3C3, PIK3R4, PIKFYVE, PIN4, PKN2, PLCH1, PLEKHA8, PPA2, PPIG, PPM1A, PPP1R12A, PPP2R5E, PPP3CB, PPP4R1, PPP4R3A, PPP4R3B, PPP6R3, PRDM2, PRKCI, PRKDC, PRXL2A, PSMD1, PSPC1, PTAR1, PTCD3, PTEN, PTK2, PTPDC1, PUM2, PURA, PUS7L, PYGO1, R3HCC1L, RAB14, RAB2A, RAB3GAP1, RAB6A, RABGAP1L, RALGAPB, RALGPS2, RAP1A, RBBP4, RBBP6, RBM26, RBM33, RBPJ, RC3H1, RC3H2, RECK, REPS1, RERE, REV1, RFX7, RGS5, RIC1, RIC3, RICTOR, RNF10, RNF157, RO60, RSF1, RYK, SAMTOR, SCAF8, SCAI, SCYL2, SELENOI, SENP6, SENP7, SESTD1, SFXN1, SGPP1, SKIC3, SLC10A7, SLC25A16, SLC25A36, SLC25A46, SLC36A4, SLC39A10, SLC41A2, SLC49A4, SLMAP, SLTM, SMAD2, SMAD4, SMAD5, SMAP1, SMARCA2, SMARCAD1, SMARCAL1, SNX14, SNX27, SP3, SPATA6, SPG11, SREK1IP1, SRSF11, SRSF4, SSBP1, ST7L, STK33, STRN, STX17, STX6, STXBP3, STXBP5, SUCLG1, SUPT16H, SWAP70, TACC2, TAPT1, TAX1BP1, TBC1D22B, TCAF1, TCF12, TEAD1, TET2, TFG, THOC1, THRB, TIAM2, TM2D1, TM7SF3, TM9SF2, TM9SF3, TM9SF4, TMEM106B, TMEM135, TMEM161B, TMEM260, TMEM267, TMEM59, TMTC4, TMX4, TNKS2, TNPO1, TNPO3, TNRC6C, TOP2B, TOR1AIP1, TRAK2, TRAPPC10, TRAPPC13, TRAPPC8, TRIM33, TRIP12, TSC1, TSC22D2, TSC22D4, TSHZ1, TTC17, TTC21B, TUBGCP3, TUT7, TXNDC16, TXNL1, UBA2, UBA6, UBE2E1, UBE3A, UBE3B, UBE3C, UBN2, UBP1, UBR3, UBR5, UBXN4, UEVLD, UFL1, UGGT1, UIMC1, URI1, USP12, USP15, USP33, USP34, USP8, USP9Y, UTP20, UTY, VAPA, VGLL4, VPS41, VPS8, VTA1, VWA8, WAC, WASHC5, WASL, WDFY3, WDR25, WDR26, WDR37, WDR41, WDR7, WDR70, WNK1, XPO4, XRN1, YES1, YIPF4, YTHDC2, YTHDF3, ZBTB44, ZC3H13, ZCCHC2, ZDHHC13, ZDHHC21, ZFAND3, ZFAND4, ZFAND5, ZFR, ZFYVE9, ZMYM4, ZNF148, ZNF507, ZNF644, ZNF654, ZNF655, ZNF800, ZNF827, ZRANB1
Column: 41586_2025_9534_MOESM3_ESM.xlsx-Supplementary_Table_19-Unnamed_51

Genes (260): ABHD18, ACADSB, ACYP2, ADGRA3, ADK, AHCTF1, AKAP11, ALG5, ALMS1, AMBRA1, ANAPC1, ANKFN1, ANKRD26, ANKRD36C, ANXA4, APLF, ARHGAP44, ARMH3, ASCC1, ATG13, ATG7, ATP9B, ATXN1, AVL9, BAZ1A, BAZ1B, BBS4, BCAS3, BCLAF3, BLTP1, BRWD1, C1D, C1GALT1, CACNA1D, CACNA2D3, CADPS2, CALU, CBFA2T2, CCAR1, CCDC146, CCDC191, CCDC88A, CDK12, CDK19, CDKAL1, CDKL3, CENATAC, CEP170, CEP83, CEP95, CHD6, CHD8, CHIC1, CLEC16A, CLNS1A, CLTA, CNIH3, CNOT10, CPLANE1, CREBRF, CRY1, CTPS2, CUL5, CYLD, DCUN1D4, DESI2, DLG2, DTNB, DZIP1, EXOC2, EXOC4, EXOC6B, EXT2, FAM117B, FAM149B1, FAM185A, FBXL20, FBXO36, FCHSD2, FGGY, FNBP1, GANC, GAPVD1, GARRE1, GCDH, GIGYF2, GLG1, GOLGA4, GPR107, GRK4, HABP4, HDAC8, HGSNAT, HHAT, HLCS, HMGN5, HSPBAP1, IBTK, INTS8, INVS, IRF2, IST1, ITFG1, JAK2, KANSL1, KANSL3, KCTD1, KDM1A, KDM3B, KHDRBS1, KIAA0232, KIAA0319L, KIAA0825, KIF16B, KLHDC1, LARP1B, LONRF2, LRIG2, LRSAM1, MAGI1, MAGI3, MAMLD1, MAX, MBD5, MDM4, METTL15, METTL6, MIPEP, MMS22L, MRE11, MTCH2, MTMR1, MTUS1, NALCN, NBR1, NDEL1, NDUFA10, NIN, NKTR, NME7, NSRP1, NUS1, OSBPL1A, OXCT1, PACRGL, PAFAH1B1, PARN, PDZRN3, PIGU, PIP5K1A, PKD2, PKP4, POGZ, PPIE, PPP4R4, PPP6C, PRIMPOL, PSEN1, PTPN2, RAB1A, RABGAP1, RAP1GAP2, RASA2, RB1CC1, RCOR1, RCOR3, RIC8B, RIF1, RNF115, RNF170, RPAP2, RPRD2, RPS6KA3, RTF1, RTN4IP1, SAMD8, SCGB2B2, SCP2, SDCCAG8, SDHC, SECISBP2, SENP2, SETD2, SETDB2, SIPA1L1, SLC11A2, SLC23A2, SLC39A8, SLC9A8, SLK, SMARCA5, SMARCC1, SNAP91, SPAST, SPPL3, SRPK1, SSH2, STIM1, STX8, SULT1A1, TAOK1, TARBP1, TASOR, TBXAS1, TCEA1, TFDP2, THOC2, THSD7A, TIAL1, TJP1, TMEM131, TMEM192, TMEM230, TMEM41B, TNRC6B, TRIM37, TSPAN5, TTBK2, TTC12, UBE2G1, UBE2K, UBR2, UBXN7, UMAD1, UQCC1, USP10, USP40, USP6NL, UVRAG, VPS13D, VPS35L, VPS45, VPS53, VSIG10, VTI1A, WAPL, WARS2, WASHC3, WDFY2, WDR11, WDR44, XIAP, XPOT, YWHAE, ZBTB38, ZC3H6, ZDHHC20, ZFHX3, ZMAT1, ZNF141, ZNF197, ZNF236, ZNF254, ZNF407, ZNF43, ZNF451, ZNF609, ZNF621, ZNF652, ZNF721
Column: 41586_2025_9534_MOESM3_ESM.xlsx-Supplementary_Table_19-Unnamed_52

Genes (6): MT-CO1, MT-CO2, MT-CO3, MT-ND1, MT-ND2, MT-ND4
Column: 41586_2025_9534_MOESM3_ESM.xlsx-Supplementary_Table_19-Unnamed_53

Genes (7): ARL17B, ERC2, ETNPPL, GADD45G, HTRA1, PRKCB, SLC14A1
Column: 41586_2025_9534_MOESM3_ESM.xlsx-Supplementary_Table_19-Unnamed_55

Genes (10): CABLES1, CPED1, DNAH7, FLRT2, LGR4, LPAR3, PLCB1, RANBP17, RERG, TPD52L1
Column: 41586_2025_9534_MOESM3_ESM.xlsx-Supplementary_Table_19-Unnamed_56

Genes (42): ADGRG1, ALDOC, APIP, APOE, ASPNAT, ATP1B2, CDH26, DAG1, EEF2K, ENHO, GJA1, GLUL, GPC1, GPR37L1, HAVCR2, HTRA1, ITM2C, KLF9, LAMP2, MARCKS, PAQR8, PCTP, PCYOX1, PLA2G4C, PRNP, PSAP, RANBP3L, RDH11, SARAF, SDC4, SERPINE2, SNAP25, SOX9, SYT11, TENT5A, TFRC, TMBIM6, TMT1A, TPP1, TRIL, TSPAN7, WFS1
Column: 41586_2025_9534_MOESM3_ESM.xlsx-Supplementary_Table_19-Unnamed_57

Genes (14): ADAMTS17, ARHGAP24, ATP8A1, CEMIP2, DOCK5, EPHA4, EPHA6, GPC5, KCTD8, NCEH1, PCDH17, PIP5K1B, SEL1L3, SH3RF1
Column: 41586_2025_9534_MOESM3_ESM.xlsx-Supplementary_Table_19-Unnamed_58

Genes (66): ACAP2, AK4, AMPH, AP1B1, ARSJ, ATP2B1, BBS2, BDH1, BRINP3, CAAP1, CARMIL1, CATSPERT, CEP85L, CHRDL1, CHST11, CLDN10, CXCL14, DCLRE1C, DCUN1D2, E2F3, ELOVL2, ENTPD1, FAM110B, FAM184A, FKBP9, FRK, GALNT7, GRID1, HOMER1, KIF21A, KIF24, LMO3, LRRIQ3, MEGF10, MGLL, MTMR10, NDUFA5, NR2E1, NRF1, NTPCR, OSBPL6, PCCB, PCDH10, PGM1, PHKA1, PID1, POLD3, PPM1B, PTN, PTPN4, RAB31, RHOJ, SELENOT, SLC12A2, SLC20A1, SLC4A4, SLITRK2, SPRED1, TBC1D31, TIMP3, TLK1, TMED8, UNC79, USP46, XAF1, ZC3H12C
Column: 41586_2025_9534_MOESM3_ESM.xlsx-Supplementary_Table_19-Unnamed_59

Genes (55): ABCD3, ADNP, ANK2, ARL6IP6, ATAD2, ATE1, ATG10, BCKDHB, CCDC91, CDIN1, CPQ, CSGALNACT1, CST3, ENOX2, EPS15, FBXL4, FBXO7, FHL1, GOLPH3, GPATCH2, GRM7, HNF4G, KDM1B, KLRD1, L2HGDH, LDHB, LRRC37A3, LSAMP, MCCC1, NUBPL, PCDH9, PEX5L, PIGK, PRKN, QTMAN, RNF13, SATB2, SGIP1, SLC35H1, SLC3A2, SLC48A1, ST7, STK38, STOX1, STXBP4, TPK1, TRPC1, UBXN2B, WDR48, WRN, XRCC4, ZBTB20, ZFAND6, ZNF680, ZNF714
Column: 41586_2025_9534_MOESM3_ESM.xlsx-Supplementary_Table_19-Unnamed_60

Genes (26): ACP6, CYFIP2, DECR1, DNM3, EYA1, FUT9, GK, GLCCI1, GPM6A, HLF, MPPED2, NFIB, NT5DC1, NTRK2, POU2F1, PPM1K, RORB, SASH1, SGK3, SHROOM3, SLC2A12, SNCAIP, STXBP6, TMEM94, TOX, ZNF277
Column: 41586_2025_9534_MOESM3_ESM.xlsx-Supplementary_Table_19-Unnamed_61

Genes (14): CADM2, CELF2, CLVS2, ENPP5, ERBB4, ITGB8, KLHL32, LRRK2, MAGI2, MARCHF6, PPFIA2, RIDA, SLC16A10, ZFPM2
Column: 41586_2025_9534_MOESM3_ESM.xlsx-Supplementary_Table_19-Unnamed_62

Genes (41): ADGRB3, ANKRD44, AXL, BCL9, BTBD8, CAMKMT, CKB, CPEB3, CSRP1, CYP2J2, DCUN1D1, DHTKD1, DMD, ESRRG, FBXL17, GRAMD1C, HIF3A, JAM2, JAZF1, KIAA1958, KLF12, MID1, MLC1, NOVA1, OTUD7A, PCDH7, PDGFC, PLEKHM3, PLPP3, PPP1R1B, PTCH1, RBMS2, RORA, SERTAD2, SLC18B1, SLC1A4, SPECC1, SYT9, TTYH1, ZNF519, ZNF521
Column: 41586_2025_9534_MOESM3_ESM.xlsx-Supplementary_Table_19-Unnamed_63

Genes (86): ABCB7, ACSS3, AFF1, ARNT, ASXL1, ATP2B4, BANP, BOC, C1S, CALD1, CAST, CCDC6, CD109, CDYL, CHST3, CNTNAP3, CRYBG3, CSGALNACT2, DCP2, DIP2B, DPY19L1, ELAPOR2, ELF2, ERBIN, FAM107A, FAM13C, FCHO2, FERRY3, FOXO3, FOXP1, GLO1, GNA12, GNB5, GPT2, GTF2B, HDAC7, HMBOX1, HSP90AA1, IFNAR1, IGF1R, IKZF2, IL17RB, JADE1, JAK1, KIF5B, LYVE1, MAP3K13, MAP4K4, MAPK1IP1L, MBNL2, MED12L, MED13L, MYO9A, NEDD4, NTRK3, NXN, OTUD7B, PARP4, PDCD4, PIP4K2A, PLCD1, PPA1, PPARD, PPP2R5C, PPP3CC, PRRC2B, PTPRF, SERINC5, SESN1, SIN3A, SLC9A9, SORBS3, TBL1X, TMEM132C, TRAF3IP2, TTC19, UBE2D3, WASF2, WHRN, WLS, YAP1, YARS1, ZBTB16, ZDHHC2, ZNF345, ZNF708
Column: 41586_2025_9534_MOESM3_ESM.xlsx-Supplementary_Table_19-Unnamed_64

Genes (65): ANO10, AOPEP, APP, ATP1B3, ATP6V0A1, CDK17, CEP112, CRLS1, DAP3, DDB1, DNAJC1, EFCAB6, EXOSC10, FANK1, FARP1, FBXL13, FBXW4, FMN2, GATAD2A, GCC2, GLIS3, GMDS, HIPK2, HSD17B7, HSPB1, HSPD1, IFT43, IFT88, IQCH, KDM7A, LPCAT3, LRRFIP2, MAML2, MAP3K20, MAP7, ME3, MECP2, MOV10, MRTFA, MTCH1, MTHFD1L, PARD3B, PDE4B, PKIA, PPP3CA, PRCP, PRKCA, PTPN12, RAB11FIP3, RAB7A, RPL37A, RSU1, SAP30BP, SERGEF, SMC5, SMG6, SSBP2, TRAF3, TTC39C, UTRN, VCL, VIM, WWC2, ZNF138, ZNF431
Column: 41586_2025_9534_MOESM3_ESM.xlsx-Supplementary_Table_19-Unnamed_65

Genes (301): AAGAB, AATF, AFF4, AFG2A, ALG13, AMFR, ANKRD13C, ANKRD46, ANXA7, AP1G1, ARFGEF2, ARHGAP26, ARID1B, ARID4B, ARIH1, ARL13B, ASCC3, ATF6, ATP6V1D, ATR, BABAM2, BCL2L13, BLTP3B, BRCC3, BTAF1, CANX, CBLB, CCPG1, CDK14, CECR2, CELF1, CEP57, CEP63, CEP70, CERS5, CHD1, CHD2, CHM, CKAP5, CLCN5, CLTC, CNOT2, COG3, COG5, COPA, CPNE3, CREM, CRTC3, CSTF3, CTDSPL2, CTNNBL1, DCAF7, DDX10, DDX24, DDX31, DDX6, DHX57, DNAJC10, DNAJC11, DNAJC7, DOP1A, DPM1, DROSHA, DYM, DZIP3, EHHADH, EIF2AK3, EIF2B3, ELP2, ELP3, EPG5, EPRS1, ERP44, ESCO1, FAF1, FAF2, FAM120B, FAM169A, FAM222B, FBXO22, FBXO34, FBXO42, FERMT2, FGF14, FHIP2A, FKTN, FOCAD, FTO, FUBP3, GATB, GBF1, GDI2, GGNBP2, GLDC, GOSR1, GPALPP1, GRIP1, GSPT1, GTF2E2, HACL1, HADHB, HAPSTR1, HDLBP, HDX, HIBADH, HM13, HPS4, HSPA9, ICE1, IDE, IL17RD, ILRUN, IMMP1L, INPP5B, INTS9, IPO11, JMJD1C, KDM5A, KLHL3, KLHL7, KRCC1, LAMC1, LARP4, LARP4B, LARS2, LCLAT1, LIN54, LIPA, LMLN, LONP2, LPP, MAN2A1, MAP2K4, MAP4, MAPK14, MARK3, MAST2, MEF2A, METTL16, MFSD8, MIGA1, MLH1, MNAT1, MTDH, MTMR9, NAA25, NAA50, NARS2, NBAS, NCOR1, NDFIP1, NEMF, NFE2L2, NFX1, NIM1K, NRCAM, NSL1, NUCKS1, NUP214, NVL, ORC5, PACS1, PARG, PCM1, PDCD10, PDE7A, PDS5A, PDZD8, PEX2, PHC3, PHF12, PHIP, PHKB, PIAS1, PIGL, PLEKHH2, POLR2B, POM121, POM121C, POT1, PPME1, PREPL, PRPF40A, PSMD14, PSME4, PSMF1, PTPN1, PTPN11, PUM1, PUM3, R3HDM1, RAB10, RAD54L2, RANBP10, RANBP2, RAP1B, RELCH, REST, RFC1, RHBDD1, RNGTT, RNLS, RPRD1A, RPRD1B, RPS6KB1, RPS6KC1, RRAS2, RSPRY1, RSRC1, RTTN, SBF2, SCARB2, SCFD2, SCMH1, SEC11A, SEC22A, SEC23IP, SEC24B, SEC31A, SECISBP2L, SEL1L, SENP1, SERINC1, SETX, SGMS1, SHOC2, SLAIN1, SLC30A6, SLC30A7, SLC30A9, SLC35F5, SLC38A6, SLC4A7, SMCHD1, SNX13, SNX9, SPG7, SRBD1, SRP54, STAG2, STK39, STX12, SYNJ1, TAB3, TAF1, TAF2, TANK, TARS3, TBCA, TBCK, TENT2, THADA, THRAP3, TLK2, TMCC1, TMEM117, TMEM165, TMEM87A, TOP1, TPP2, TRIM44, TRPC4AP, TSEN2, TSG101, TTC27, TXNDC11, TYW1, TYW1B, UBAP1, UBAP2L, UBE2D2, UBE2E2, UBQLN1, UBR1, UBTD2, USP14, USP25, USP37, USP47, USP48, USP9X, VIRMA, VKORC1L1, VMP1, VPS13B, VPS50, VPS54, WDR59, XPNPEP3, XRCC5, YEATS2, YME1L1, YTHDC1, YWHAZ, ZKSCAN1, ZMYM2, ZNF107, ZNF160, ZNF337, ZNF483, ZNF638
Column: 41586_2025_9534_MOESM3_ESM.xlsx-Supplementary_Table_19-Unnamed_66

Genes (264): AAK1, ABCC5, ABHD3, ABLIM1, ADAM23, AFTPH, AK3, ALK, AMOTL1, ANKRD17, AP3S1, APC, ARID4A, ATL1, ATP10D, ATXN10, BBOX1, BLZF1, BRD8, BTBD10, C11orf58, CAPRIN1, CBR4, CCDC93, CCNG2, CCNT2, CCNY, CD46, CDC37L1, CDYL2, CENPC, CHD7, CHL1, CLDN12, CNOT6, CREB3L2, CRMP1, CSRNP3, CTTN, CUL1, DDX5, DDX50, DENND5A, DENR, DHX36, DIP2A, DMTF1, DMXL1, DNAJB1, DOCK9, DYNC1I2, EEFSEC, EFL1, EHBP1, EIF3H, ELF1, EMC3, ENAH, ERGIC2, ERI1, ERRFI1, ESD, ESF1, FAM120A, FAM13B, FAM227B, FBXL3, FBXO3, FGFR1OP2, FGL1, FNBP1L, FNBP4, FNDC3A, FOXJ3, FRA10AC1, FXR1, GALNT18, GALNT2, GNAS, GPBP1, HADHA, HNRNPC, HNRNPD, HNRNPM, HSPA8, ICE2, IFRD1, IFT54, IFT57, IPO5, KATNAL1, KHDC4, KIDINS220, KIF3A, KLHL22, KLHL8, KMT2E, KPNA1, KPNA5, KRIT1, LATS1, LDLRAD3, LRCH2, LRMDA, LRRFIP1, LSM14A, LTN1, LYST, MACROH2A1, MAGED1, MAP3K3, MAP3K7, MAP4K3, MARCHF7, MBD2, MED15, MED27, MEF2C, MGMT, MGST3, MKLN1, MOSMO, MPC1, MRPL1, MRPL33, MRPS6, MTMR2, MTREX, MXD4, MYO19, NBDY, NECTIN3, NFAT5, NPHP4, NPTN, NRIP1, NSD1, NUDCD3, NUMB, NUP58, OCIAD1, OXSR1, P4HA1, PALS1, PAPSS1, PAXBP1, PCNX2, PDCD6IP, PEAK1, PHACTR1, PHF21A, PHF21B, PJA2, PKIG, PLEKHA1, PLIN5, PMM2, PMS1, POLK, PPIP5K2, PPP5C, PPWD1, PRICKLE2, PSIP1, PSMB7, PSMG2, PTGES3, PTGR1, PTPRZ1, PTTG1IP, RAB18, RAB3GAP2, RAB4A, RAI14, RALA, RALGAPA1, RAPGEF1, RASA1, RASSF8, RBKS, RBM25, REEP3, RGS3, RHEB, RHOA, RIOK3, RNF111, RNF149, RNMT, ROCK2, RPGRIP1L, RPL31, RPS4Y1, RRAGB, SACM1L, SEC62, SEPTIN7, SERPINB6, SETD5, SF1, SLC25A26, SLC35G2, SNX1, SNX2, SNX3, SOS1, SP4, SPTBN4, SPTLC1, SRSF10, ST13, STK38L, STX7, SUGT1, SUPT20H, TAF15, TASOR2, TASP1, TBC1D22A, TBC1D23, TBC1D32, TBK1, TCERG1, TENT4A, TFB1M, TFCP2, THUMPD2, TLCD4-RWDD3, TLN2, TMTC3, TNR, TOR1AIP2, TPM1, TRAPPC11, TRIM24, TRMT11, TRPM7, TTC1, TTC7B, UBA3, UBA5, UBE4A, UGP2, UHRF2, USP22, USPL1, VEZT, VPS13A, WASHC4, WDR35, WDSUB1, WNK3, WWC1, XPNPEP1, XPO1, XPO6, XRN2, XXYLT1, ZC2HC1A, ZEB1, ZNF516, ZNF529, ZNF84, ZSCAN30
Column: 41586_2025_9534_MOESM3_ESM.xlsx-Supplementary_Table_19-Unnamed_67

Genes (19): AKT3, CADM1, DACH1, DIPK2A, EFR3A, EPB41, GNAQ, GSTCD, ITSN1, LGI4, LRP1B, LRRC8B, MEIS2, MFAP3, NOL4, PIGN, PKIB, PTPRK, TNKS
Column: 41586_2025_9534_MOESM3_ESM.xlsx-Supplementary_Table_19-Unnamed_68

Genes (12): CA8, CACNB2, DCHS2, EBF1, LRCH1, LRRC3B, NEXMIF, PIR, RBMS3, ROBO1, RYR3, WNT5B
Column: 41586_2025_9534_MOESM3_ESM.xlsx-Supplementary_Table_19-Unnamed_69

Genes (56): ACO1, ALDH1A1, AMMECR1, ARFGEF3, ASAP1, ASRGL1, BCL2, CD47, CDC14B, CHSY1, CPEB4, CTBS, DARS1, DHX32, DNAJC3, DOCK4, EGLN1, ENOX1, ERO1A, FAM162A, FNDC3B, GPD2, HIF1A, IPMK, ITGAV, ITGB1, KBTBD12, KDM4C, KDSR, LYN, MAST4, MBNL1, MDH1, MFAP3L, MPP7, N4BP2L1, NDUFV2, NLGN4X, PCSK5, PDHX, PMP2, PREX2, PSD3, RAB11FIP2, RBFOX2, RHOB, RTN4, SCML1, SFMBT2, SLF2, SPATA7, SPOCK1, TACC1, TCF7L2, TMX3, UST
Column: 41586_2025_9534_MOESM3_ESM.xlsx-Supplementary_Table_19-Unnamed_70

Genes (42): ACTR10, ADGRL3, AKAP7, ATP2C1, ATP6V1A, CALM2, CDH2, CEP350, CHN1, CISD1, CLCN3, CPE, EFNA5, FAM199X, GABRG1, GPHN, KLHL2, LIMCH1, ME1, MEIS1, MINDY2, MLLT3, NDUFS4, PDK4, PLEKHG1, PTPN13, RAP1GDS1, SCFD1, SDC2, SLC35F1, SNX4, SOX5, STARD13, TBL1XR1, TFCP2L1, TLCD4, TRIM9, USP24, VSTM4, ZBTB43, ZMYND8, ZNF33B
Column: 41586_2025_9534_MOESM3_ESM.xlsx-Supplementary_Table_19-Unnamed_71

Genes (42): AASS, AHI1, ANKRD36, ANKRD36B, C2orf76, CADPS, CENPP, CFAP221, CIMIP6, CNKSR2, COL5A2, DHRS7B, DYNC1I1, EDA, EFCAB11, ENOSF1, ESYT2, FBXW2, GPR156, KIAA1328, LIMA1, LINC02210-CRHR1, MAPT, MTM1, MTR, NMD3, OGA, OSBPL11, PATJ, PEBP4, PITPNC1, PPP1R12B, RAD51B, RFC3, SENP5, SEPTIN10, SPATA17, THBS4, ULK4, UNC13B, ZNF730, ZRANB3
Column: 41586_2025_9534_MOESM3_ESM.xlsx-Supplementary_Table_19-Unnamed_72

Genes (25): AGBL4, ALDH7A1, ATF7IP2, C16orf95, CFAP91, COLGALT2, DIXDC1, DNAH12, FANCC, HKDC1, JAM3, KCTD16, MALRD1, MCF2L2, MDM2, PALD1, PAWR, PPP2R2B, PTPRN2, ROR2, SYT14, UBE3D, XKR6, ZBTB46, ZNF736
Column: 41586_2025_9534_MOESM3_ESM.xlsx-Supplementary_Table_19-Unnamed_73

Genes (17): ABCC8, ADCY2, AHCYL1, ANTXR2, AQP1, CCDC122, CNTNAP3B, FMNL3, GABRA3, ITGB4, LMOD1, MAP1LC3B2, RNASEH2B, SLC7A2, ST8SIA1, TEX9, TUBA1A
Column: 41586_2025_9534_MOESM3_ESM.xlsx-Supplementary_Table_19-Unnamed_74

Genes (11): ANKRD28, BACH2, DAAM1, DIAPH2, DTNA, LAMA3, PARP14, RNF150, SLC43A2, TAB2, ULK2
Column: 41586_2025_9534_MOESM3_ESM.xlsx-Supplementary_Table_19-Unnamed_75

Genes (42): AP2B1, BBX, BMPR1B, C10orf90, C6orf62, CAPZA1, CLIP4, CMSS1, CYP27A1, EFEMP1, FILIP1, FYN, FZD6, HSD17B12, HSP90AB1, IDNK, ITGA9, KALRN, KCTD20, LONRF1, NDUFAF2, NEK7, NFIA, NLN, NPAS3, ORC3, PDK3, POLA1, PPP2R2A, PTBP3, RARS2, SH3D19, SIK3, SLC22A15, TATDN1, TMEM150C, TXNRD1, TYW5, UBE2E3, UBE2Q2, ZCCHC17, ZNHIT6
Column: 41586_2025_9534_MOESM3_ESM.xlsx-Supplementary_Table_19-Unnamed_76

Genes (15): ABCA5, ACTB, ACTG1, AGT, BSG, CD81, CLU, CTSD, FKBP5, GAPDH, HLA-A, MIDN, PIK3IP1, TUBB2B, ZFP36L1
Column: 41586_2025_9534_MOESM3_ESM.xlsx-Supplementary_Table_19-Unnamed_78

Genes (27): DDR1, DMGDH, DNAJC6, ECE1, EPHX1, GEMIN8, GMNN, GTF2A1, HEPACAM, HSPA5, LIN52, LRFN5, MAP2K5, MGAT4C, MT-ND3, PBXIP1, PER1, PYGB, RAB30, SH3BGRL2, SLC7A11, SPARCL1, STON2, TIMM23B, TMEM50B, TNIK, XPO7
Column: 41586_2025_9534_MOESM3_ESM.xlsx-Supplementary_Table_19-Unnamed_79

Paper: PMC12589125 (part 13 of 14)
